Paper: PMC11613755
Source: Rummagene, which extracts columns of genes from supplementary tables. Genes are given as human symbols even where the study used another organism, and not in the table's order.

Column: mmc2.xlsx-LLORIN_VariantValidator-Unnamed_22; mmc2.xlsx-LLORIN_VariantValidator-Unnamed_23
Genes (13): ABCC8 PCDH15 SLC37A4 CLRN1 SMPD1 BCKDHB G6PC1 FANCC ELP1 MCOLN1 ASPA GBA1 BLM
